Paper: PMC7913321
Source: Rummagene, which extracts columns of genes from supplementary tables. Genes are given as human symbols even where the study used another organism, and not in the table's order.

Column: cancers-13-00593.nxml--Target
Caption: having different functions. Specific miRNAs with a regulatory role in B-CLL are summarized in **Table 2**  miRNAs with a regulatory effect in B-CLLTRAF4SUFUFZD3IKBKBPTEN, CDKN1B, and BIRC5MADD and PIK3R2PIK3R2SPRY2GAB1 and FOXP1FOXP1SHIP1Regulates cell survivalCDKN1BBCL2Regulates cell proliferationRegulates cell survival and proliferationEZH2[67]PTENPMLITCHNDRG2-BTKATG2B and DICER1PCTP, LIPA, GSS, HK2, IKZF4, and TP53TCL1A
Genes (17): BCL2 BTK CDKN1B EZH2 FOXP1 FZD3 IKBKB INPP5D ITCH NDRG2 PIK3R2 PML PTEN SPRY2 SUFU TCL1A TRAF4
